Gene lists read by software from the paper's tables and supplementary files (Rummagene). Names were converted to human gene symbols, whatever the organism studied; row order is not kept.

Genes (8): ACP1, ACP2, ACP3, ACP4, ACP5, ACP6, PCP2, PCP4
Column: 41598_2021_483_MOESM6_ESM.xlsx-Supplementary_Table_1-Title_In-depth_Proteomic_Profiling_Captures_Subtype-specific_Features_of_Craniopharyngiomas
Caption: tumor sample was discarded during protein extraction process due to blood contamination (Supplementary Table **S1**)  Supplementary Table S1

Genes (1153): AARS1, AASDHPPT, AASS, ABCB6, ABCB8, ABHD11, ABHD12, ABHD13, ACAA1, ACAA2, ACAD9, ACADS, ACADVL, ACO2, ACOT11, ACOT9, ACOX1, ACSF2, ACSF3, ACTC1, ACTG2, ACTN4, ACTR2, ADAM10, ADAM17, ADAM9, ADAMTSL1, ADAMTSL5, ADAR, ADCK1, ADCK5, ADD1, ADD2, ADD3, AFDN, AFG3L2, AGFG1, AGK, AGO1, AGO3, AGTRAP, AHCY, AHCYL1, AHCYL2, AHNAK, AHNAK2, AHSG, AIFM1, AK2, AK3, AKR1B10, AKR7A2, ALAD, ALCAM, ALDH1L1, ALDH4A1, ALDH5A1, ALDH6A1, ALG3, ALG5, ALOX15B, ANXA1, ANXA2, ANXA5, ANXA6, ANXA8L1, AP1M1, APC, APCS, APLP2, APOE, APPL2, AQP3, ARFGEF2, ARHGAP1, ARHGAP18, ARHGDIA, ARHGEF12, ARID2, ARL3, ARL6IP5, ARL6IP6, ARL8A, ARMC10, ARPC1B, ARPC2, ARPC4, ARPC5, ARPC5L, ASMTL, ASS1, ATAD3A, ATL1, ATL3, ATP13A1, ATP1A2, ATP1A3, ATP1B1, ATP1B2, ATP1B3, ATP2A2, ATP5F1A, ATP5F1B, ATP5F1C, ATP5F1D, ATP5MF, ATP5MG, ATP5MJ, ATP5MK, ATP5PB, ATP5PF, ATP5PO, ATP6AP2, ATP6V0A2, ATXN10, AUP1, AZU1, B9D1, BAG1, BAIAP2, BAK1, BASP1, BBS5, BCAM, BCAP31, BCAT1, BCS1L, BICD2, BLMH, BMP2K, BPI, BSCL2, C1QBP, C1orf116, C2CD2, C2CD5, C4B, C8G, C9, CA2, CACYBP, CAD, CADM1, CADM3, CADM4, CALD1, CALML3, CAMK1, CAMK2B, CAMK2G, CAMP, CAPN5, CAPZA1, CASP1, CAT, CAVIN2, CD177, CD180, CD200, CD276, CD2BP2, CD46, CD47, CD58, CDC42BPB, CDH3, CDK5, CDK9, CEACAM6, CENPV, CEPT1, CERS3, CETN2, CFI, CHERP, CHP1, CHST14, CIB1, CKAP5, CKB, CLCA2, CLCA4, CLDN1, CLDN7, CLEC2B, CLPP, CLTB, CLTC, CLU, CLYBL, CMAS, CMBL, CNIH4, CNNM4, CNOT12, CNTN1, COA3, COBLL1, COL11A1, COL12A1, COL14A1, COL16A1, COL1A1, COL1A2, COL3A1, COL5A1, COL5A2, COL5A3, COL7A1, COMTD1, COPS2, COPS3, COPS4, COPS7A, COQ3, CORO2A, COX4I1, COX5B, COX6A1, COX6C, COX7A2, COXFA4, CPB2, CPE, CPNE8, CPOX, CPT1A, CPT2, CRAT, CRIP2, CRKL, CRMP1, CRYL1, CS, CSNK1A1, CSRP1, CSTB, CSTF1, CSTF2, CSTF3, CTDSPL2, CTNNA1, CTNNA2, CTNND1, CTSB, CTSC, CTSG, CTTN, CYB5A, CYB5R1, CYC1, CYP51A1, DAB2, DAG1, DAGLB, DBNL, DBT, DCAKD, DCN, DDAH1, DDAH2, DDI2, DDX1, DDX6, DECR1, DEFA1, DERL1, DGKA, DHCR24, DHRS1, DHRS3, DIABLO, DIP2B, DKK3, DLAT, DLG1, DLST, DMAC2, DNAH5, DNAJA1, DNAJB11, DNAJC11, DNAJC13, DNM1, DNPEP, DOCK10, DOCK9, DOLPP1, DPAGT1, DPT, DPY19L3, DPYD, DPYSL2, DPYSL3, DRAM2, DSG3, DYNC1H1, DYNC1LI1, DYNC1LI2, DYNC2H1, DYNLL2, DYNLT1, DYNLT3, DYSF, ECH1, ECHDC1, ECI1, ECM1, EDF1, EFHD2, EFNB2, EFR3A, EI24, EIF1AY, EIF2AK2, EIF3C, ELANE, ELMOD2, EMILIN2, ENO2, ENOPH1, ENTPD3, EOGT, EPB41L2, EPB41L3, EPCAM, EPHA2, EPM2AIP1, EPS8L2, EPX, ERBIN, ERI3, ERLIN1, ERMP1, ERO1A, ESD, ESYT1, ETFA, ETFB, ETFDH, ETHE1, EVPL, EXOC6B, F11R, F13A1, F2, FABP5, FAHD1, FAM120C, FAM162A, FAM169A, FAM20A, FAM20C, FAP, FARP1, FARP2, FARSA, FARSB, FAS, FASTKD4, FBLL1, FBLN2, FBXO2, FCGR1A, FCGR3A, FDXR, FEN1, FERMT2, FH, FLII, FLNB, FLOT1, FLOT2, FMOD, FN3K, FNDC3A, FNDC3B, FPR1, FREM2, FTL, FUBP3, FXYD6, FYCO1, G6PC3, GABARAP, GALNT2, GALNT3, GALNT5, GATD3, GATM, GBF1, GBP6, GCLC, GCSH, GDAP1, GDI1, GFM2, GGT1, GGT7, GH1, GHITM, GIPC1, GJB2, GLUD1, GMPR2, GNA15, GNAI3, GNAO1, GNAS, GNAZ, GNG4, GNG7, GOLGA4, GOLGA7, GOLIM4, GOLM1, GPAA1, GPD2, GPS1, GPSM3, GPX1, GPX8, GRN, GRPEL1, GSK3A, GSR, GSTK1, GSTM2, GSTM3, GSTZ1, GYG1, GZMA, HABP2, HADHA, HADHB, HBA1, HBB, HBD, HCCS, HCFC1, HDHD2, HDHD5, HIBCH, HINT1, HK1, HLA-A, HLA-C, HM13, HMGA2, HMGCL, HNRNPDL, HNRNPH2, HNRNPM, HNRNPU, HPCAL1, HPRT1, HSD17B10, HSDL1, HSDL2, HSPH1, HTATIP2, HTRA1, HTRA2, HYCC1, HYDIN, IARS2, IBA57, IDE, IDH3A, IDH3G, IFI30, IGF2R, IGFBP5, IGSF1, IGSF8, IKBIP, IKBKG, IL1RAP, IL1RN, ILF2, ILK, INA, IPO5, IQGAP1, IRF2BP2, IRF6, ISOC1, ISOC2, IST1, ISYNA1, ITCH, ITGAM, ITGB2, ITIH3, IVD, IVNS1ABP, JAK1, JUNB, KCNJ15, KCNN4, KDSR, KGD4, KIAA0319L, KIDINS220, KPNA4, KRT13, KRT23, KRT38, KRT39, KRT73, KRT75, KRT86, KRTAP13-2, LACTB, LAD1, LAMP2, LANCL1, LANCL2, LARP1, LASP1, LDHB, LETM1, LGALS7, LGMN, LIMS1, LMAN1, LNPEP, LPXN, LRRC1, LRRC17, LRRC47, LRRC8D, LRRC8E, LSAMP, LSS, LUM, LYN, LYPD3, LYPLA1, LYZ, LZTFL1, M6PR, MAL2, MAMDC2, MAN1C1, MAN2A1, MAP1A, MAP1B, MAP1LC3A, MAP1LC3B, MAP2, MAP2K2, MAP4, MAPRE2, MARCHF5, MAT2A, MAT2B, MBOAT2, MBOAT7, MCU, MDH1, MDH2, MDP1, ME1, MEAK7, MECP2, MECR, MFF, MGARP, MGAT1, MGST2, MICAL1, MICU1, MICU2, MIMS1, MIX23, MLYCD, MMAA, MME, MMP28, MMP9, MNDA, MPDU1, MPG, MPI, MPO, MPP7, MPV17, MPZL2, MRC1, MRC2, MRPL1, MRPL10, MRPL11, MRPL13, MRPL15, MRPL16, MRPL17, MRPL18, MRPL19, MRPL21, MRPL22, MRPL23, MRPL27, MRPL28, MRPL30, MRPL37, MRPL39, MRPL4, MRPL40, MRPL44, MRPL45, MRPL48, MRPL49, MRPL50, MRPL55, MRPL58, MRPL9, MRPS10, MRPS18A, MRPS2, MRPS26, MRPS34, MRPS9, MRRF, MSI2, MT-ATP6, MT-ATP8, MT-CO2, MT-ND4, MTCH2, MTHFD1L, MTMR1, MTPN, MTX1, MUC1, MX2, MYEF2, MYH10, MYH9, MYL12A, MYL6, MYO18A, MYO1D, MYO1G, MYOF, NAE1, NAPRT, NAT14, NBAS, NCAM1, NCCRP1, NCK2, NCLN, NDRG1, NDRG2, NDRG3, NDUFA5, NDUFA7, NDUFB10, NDUFB3, NDUFB5, NDUFB7, NDUFB9, NDUFS2, NDUFS3, NDUFS6, NDUFS7, NDUFS8, NEBL, NECTIN2, NEFL, NEGR1, NEK9, NENF, NFASC, NFIC, NFKB1, NHERF1, NHERF2, NIBAN2, NIF3L1, NIPAL2, NIPSNAP3A, NIT2, NLRX1, NMI, NNT, NOLC1, NOMO1, NSDHL, NSFL1C, NT5C2, NT5DC2, NUCLEOLIN, NUDT16, NUDT16L1, NUDT19, NUDT4, NUP210, OCIAD1, OCIAD2, OGDH, OPA3, ORC4, OSBPL3, OSBPL8, OSGEP, OXCT1, P3H1, P4HB, PABPN1, PADI2, PAFAH1B1, PAFAH1B3, PAICS, PALM, PAM, PANX1, PARK7, PARL, PARP1, PARP4, PC, PCBD1, PCCA, PCCB, PCID2, PCMT1, PCYOX1L, PDAP1, PDE12, PDE6D, PDHA1, PDHB, PDK2, PDK3, PDLIM1, PDPR, PEBP1, PECAM1, PELO, PFDN1, PFKM, PFN2, PGLYRP1, PHB1, PHB2, PHGDH, PI4K2A, PI4KA, PIEZO1, PIGK, PIGT, PIR, PITHD1, PITRM1, PKP3, PLA2G4A, PLBD1, PLD1, PLD3, PLGRKT, PLIN3, PLP2, PLPBP, PLPP1, PLXDC2, PLXNA1, PMPCB, PNPLA8, POGLUT3, POLDIP3, POLR2A, POLR2B, POLR2C, POLR2E, POMGNT2, POR, POSTN, PPA2, PPFIBP2, PPIF, PPIL3, PPL, PPM1A, PPP1CC, PPP1R12A, PPP1R13L, PPP2CB, PPT1, PRAF2, PRDX2, PRDX3, PRDX5, PRDX6, PRG2, PRKACB, PRKAR2B, PRKCA, PRKCD, PRKRA, PRMT5, PRNP, PROM2, PRPF31, PRPS1, PRRC1, PRTN3, PTBP2, PTCD3, PTDSS1, PTGES3, PTGR1, PTPMT1, PTPRA, PTPRC, PTPRN, PTPRZ1, PTRH1, PTRH2, PURA, PXDN, PYCR3, PYGB, PYROXD2, RAB18, RAB27B, RAB35, RAB38, RAB6B, RAB9A, RAD50, RAE1, RANBP1, RAP2B, RAP2C, RBBP4, RBM25, RBP1, RBP4, RBX1, RDH10, REEP3, REEP5, RETREG3, RETSAT, RGS19, RHOB, RHOT2, RNASE3, RNF213, RP2, RPA1, RPA2, RPL21, RPL38, RPL39, RPS26, RPS27A, RPS6KA1, RPTOR, RTN1, RTN4, RTRAF, S100A10, S100A11, S100A13, S100A14, S100A16, S100A2, S100A8, S100A9, SACK1B, SACK1H, SAE1, SAR1B, SART3, SBSPON, SCAMP3, SCD5, SCG2, SCOC, SCRIB, SCRN1, SCUBE3, SCYL2, SDC1, SDF2, SDHA, SDHB, SDR16C5, SEC23A, SEC23IP, SEC24A, SEC24C, SEC61A1, SEC61G, SELENBP1, SELENOP, SEPTIN4, SEPTIN5, SERPINB1, SERPINB3, SERPINB5, SERPINC1, SERPINF2, SFN, SFXN1, SFXN3, SGSH, SH3BGRL, SH3BGRL2, SH3BGRL3, SHMT2, SIDT2, SIGLEC1, SIPA1L1, SKP1, SLC12A2, SLC12A4, SLC13A5, SLC16A1, SLC1A5, SLC23A2, SLC25A10, SLC25A13, SLC25A20, SLC25A24, SLC25A40, SLC25A5, SLC25A6, SLC26A2, SLC27A3, SLC27A4, SLC27A6, SLC2A9, SLC35A4, SLC39A11, SLC41A3, SLC5A3, SLC61A1, SLC75A1, SLC9A1, SLC9A3, SLMAP, SMARCA4, SMDT1, SNAP25, SNRPF, SNTB1, SNTB2, SNX8, SOD1, SPATA20, SPG7, SPINT1, SPON1, SPR, SPRR3, SPTBN2, SPTLC2, SQOR, SQSTM1, SRI, SRP9, SSBP1, SSH3, SSR1, SSR3, SSR4, ST13, ST14, STAG2, STAM2, STAT3, STEAP3, STIM1, STK10, STK38L, STOM, STOML2, STON2, STRA6, STRAP, STX3, STX4, STX8, STXBP1, STXBP2, SUB1, SUCLG1, SUCLG2, SUMF2, SURF1, SURF4, SVIL, SYK, SYN1, SYNE1, SYNGR3, SYP, SYT1, SYTL1, TACC2, TACSTD2, TAP1, TAP2, TAPBP, TARDBP, TAX1BP3, TBC1D10A, TBC1D17, TCEAL3, TCIRG1, TDP2, TECR, TENM4, TEP1, TES, TEX264, TFG, TFRC, TGM1, THBS1, THBS4, THOC5, THOC6, THY1, THYN1, TIMM13, TIMM23, TIMM44, TIMM50, TIMM8A, TIMMDC1, TKT, TLN2, TM7SF2, TMC4, TMCO1, TMED1, TMED10, TMED2, TMED3, TMED5, TMED9, TMEM11, TMEM120A, TMEM160, TMEM165, TMEM168, TMEM259, TMEM35A, TMEM63B, TMEM65, TMEM67, TMEM87A, TMEM87B, TMLHE, TMOD2, TMPRSS11D, TMPRSS11E, TMSB10, TMSB4X, TMT1A, TMTC3, TMX1, TMX3, TNFAIP2, TNPO2, TNS1, TOMM22, TOMM40, TOMM40L, TOMM6, TOMM7, TOR4A, TPBG, TPM1, TPM2, TPPP3, TRABD, TRIM22, TRIOBP, TRMT10C, TSFM, TSLIG3B, TSPAN1, TSPAN14, TSPAN15, TTN, TUBA1A, TUBA1C, TUBA4A, TUBB2B, TUBB3, TUBB4B, TUBB8, TUBGCP3, TUFM, TXNRD1, TXNRD2, TYMP, UBA1, UBA2, UBAP2L, UBE2I, UBE4A, UBL5, UBR1, UBXN6, UCHL1, UGDH, UGGT1, UGT2B4, UPF2, UQCC1, UQCRB, UQCRC1, UQCRC2, UQCRFS1, UQCRH, UQCRQ, USP29, USP5, UTRN, VAMP8, VANGL1, VASP, VAT1, VDAC1, VDAC2, VDAC3, VGF, VNN2, VPS36, VPS37B, VSIG4, VTN, VWA5A, VWA8, WBP11, WDR5, WDR77, WDR82, WIPI2, WNK1, YIPF3, ZDHHC5, ZFR, ZNF512, ZYX
Column: 41598_2021_483_MOESM8_ESM.xlsx-Supplementary_Table_S3-Unnamed_1
Caption: samples and 733 were upregulated in the PCP samples (Fig, 2A,B, and Supplementary Table **S3**)  Supplementary Table S3

Genes (1154): AARS1, AASDHPPT, AASS, ABCB6, ABCB8, ABHD11, ABHD12, ABHD13, ACAA1, ACAA2, ACAD9, ACADS, ACADVL, ACO2, ACOT11, ACOT9, ACOX1, ACSF2, ACSF3, ACTC1, ACTG2, ACTN4, ACTR2, ADAM10, ADAM17, ADAM9, ADAMTSL1, ADAMTSL5, ADAR, ADCK1, ADCK5, ADD1, ADD2, ADD3, AFDN, AFG3L2, AGFG1, AGK, AGO1, AGO3, AGTRAP, AHCY, AHCYL1, AHCYL2, AHNAK, AHNAK2, AHSG, AIFM1, AK2, AK3, AKR1B10, AKR7A2, ALAD, ALCAM, ALDH1L1, ALDH4A1, ALDH5A1, ALDH6A1, ALG3, ALG5, ALOX15B, ANXA1, ANXA2, ANXA5, ANXA6, ANXA8L1, AP1M1, APC, APCS, APLP2, APOE, APPL2, AQP3, ARFGEF2, ARHGAP1, ARHGAP18, ARHGDIA, ARHGEF12, ARID2, ARL3, ARL6IP5, ARL6IP6, ARL8A, ARMC10, ARPC1B, ARPC2, ARPC4, ARPC5, ARPC5L, ASMTL, ASS1, ATAD3A, ATL1, ATL3, ATP13A1, ATP1A2, ATP1A3, ATP1B1, ATP1B2, ATP1B3, ATP2A2, ATP5F1A, ATP5F1B, ATP5F1C, ATP5F1D, ATP5MF, ATP5MG, ATP5MJ, ATP5MK, ATP5PB, ATP5PF, ATP5PO, ATP6AP2, ATP6V0A2, ATXN10, AUP1, AZU1, B9D1, BAG1, BAIAP2, BAK1, BASP1, BBS5, BCAM, BCAP31, BCAT1, BCS1L, BICD2, BLMH, BMP2K, BPI, BSCL2, C1QBP, C1orf116, C2CD2, C2CD5, C4B, C8G, C9, CA2, CACYBP, CAD, CADM1, CADM3, CADM4, CALD1, CALML3, CAMK1, CAMK2B, CAMK2G, CAMP, CAPN5, CAPZA1, CASP1, CAT, CAVIN2, CD177, CD180, CD200, CD276, CD2BP2, CD46, CD47, CD58, CDC42BPB, CDH3, CDK5, CDK9, CEACAM6, CENPV, CEPT1, CERS3, CETN2, CFI, CHERP, CHP1, CHST14, CIB1, CKAP5, CKB, CLCA2, CLCA4, CLDN1, CLDN7, CLEC2B, CLPP, CLTB, CLTC, CLU, CLYBL, CMAS, CMBL, CNIH4, CNNM4, CNOT12, CNTN1, COA3, COBLL1, COL11A1, COL12A1, COL14A1, COL16A1, COL1A1, COL1A2, COL3A1, COL5A1, COL5A2, COL5A3, COL7A1, COMTD1, COPS2, COPS3, COPS4, COPS7A, COQ3, CORO2A, COX4I1, COX5B, COX6A1, COX6C, COX7A2, COXFA4, CPB2, CPE, CPNE8, CPOX, CPT1A, CPT2, CRAT, CRIP2, CRKL, CRMP1, CRYL1, CS, CSNK1A1, CSRP1, CSTB, CSTF1, CSTF2, CSTF3, CTDSPL2, CTNNA1, CTNNA2, CTNND1, CTSB, CTSC, CTSG, CTTN, CYB5A, CYB5R1, CYC1, CYP51A1, DAB2, DAG1, DAGLB, DBNL, DBT, DCAKD, DCN, DDAH1, DDAH2, DDI2, DDX1, DDX6, DECR1, DEFA1, DERL1, DGKA, DHCR24, DHRS1, DHRS3, DIABLO, DIP2B, DKK3, DLAT, DLG1, DLST, DMAC2, DNAH5, DNAJA1, DNAJB11, DNAJC11, DNAJC13, DNM1, DNPEP, DOCK10, DOCK9, DOLPP1, DPAGT1, DPT, DPY19L3, DPYD, DPYSL2, DPYSL3, DRAM2, DSG3, DYNC1H1, DYNC1LI1, DYNC1LI2, DYNC2H1, DYNLL2, DYNLT1, DYNLT3, DYSF, ECH1, ECHDC1, ECI1, ECM1, EDF1, EFHD2, EFNB2, EFR3A, EI24, EIF1AY, EIF2AK2, EIF3C, ELANE, ELMOD2, EMILIN2, ENO2, ENOPH1, ENTPD3, EOGT, EPB41L2, EPB41L3, EPCAM, EPHA2, EPM2AIP1, EPS8L2, EPX, ERBIN, ERI3, ERLIN1, ERMP1, ERO1A, ESD, ESYT1, ETFA, ETFB, ETFDH, ETHE1, EVPL, EXOC6B, F11R, F13A1, F2, FABP5, FAHD1, FAM120C, FAM162A, FAM169A, FAM20A, FAM20C, FAP, FARP1, FARP2, FARSA, FARSB, FAS, FASTKD4, FBLL1, FBLN2, FBXO2, FCGR1A, FCGR3A, FDXR, FEN1, FERMT2, FH, FLII, FLNB, FLOT1, FLOT2, FMOD, FN3K, FNDC3A, FNDC3B, FPR1, FREM2, FTL, FUBP3, FXYD6, FYCO1, G6PC3, GABARAP, GALNT2, GALNT3, GALNT5, GATM, GBF1, GBP6, GCLC, GCSH, GDAP1, GDI1, GFM2, GGT1, GGT7, GH1, GHITM, GIPC1, GJB2, GLUD1, GMPR2, GNA15, GNAI3, GNAO1, GNAS, GNAZ, GNG4, GNG7, GOLGA4, GOLGA7, GOLIM4, GOLM1, GPAA1, GPD2, GPS1, GPSM3, GPX1, GPX8, GRN, GRPEL1, GSK3A, GSR, GSTK1, GSTM2, GSTM3, GSTZ1, GYG1, GZMA, HABP2, HADHA, HADHB, HBA1, HBB, HBD, HCCS, HCFC1, HDHD2, HDHD5, HIBCH, HINT1, HK1, HLA-A, HLA-C, HM13, HMGA2, HMGCL, HNRNPDL, HNRNPH2, HNRNPM, HNRNPU, HPCAL1, HPRT1, HSD17B10, HSDL1, HSDL2, HSPH1, HTATIP2, HTRA1, HTRA2, HYCC1, HYDIN, IARS2, IBA57, IDE, IDH3A, IDH3G, IFI30, IGF2R, IGFBP5, IGSF1, IGSF8, IKBIP, IKBKG, IL1RAP, IL1RN, ILF2, ILK, INA, IPO5, IQGAP1, IRF2BP2, IRF6, ISOC1, ISOC2, IST1, ISYNA1, ITCH, ITGAM, ITGB2, ITIH3, IVD, IVNS1ABP, JAK1, JUNB, KCNJ15, KCNN4, KDSR, KGD4, KIAA0319L, KIDINS220, KPNA4, KRT13, KRT23, KRT38, KRT39, KRT73, KRT75, KRT86, KRTAP13-2, LACTB, LAD1, LAMP2, LANCL1, LANCL2, LARP1, LASP1, LDHB, LETM1, LGALS7, LGMN, LIMS1, LMAN1, LNPEP, LOC102724023, LPXN, LRRC1, LRRC17, LRRC47, LRRC8D, LRRC8E, LSAMP, LSS, LUM, LYN, LYPD3, LYPLA1, LYZ, LZTFL1, M6PR, MAIP1, MAL2, MAMDC2, MAN1C1, MAN2A1, MAP1A, MAP1B, MAP1LC3A, MAP1LC3B, MAP2, MAP2K2, MAP4, MAPRE2, MARCHF5, MAT2A, MAT2B, MBOAT2, MBOAT7, MCU, MDH1, MDH2, MDP1, ME1, MEAK7, MECP2, MECR, MFF, MGARP, MGAT1, MGST2, MICAL1, MICU1, MICU2, MIMS1, MIX23, MLYCD, MMAA, MME, MMP28, MMP9, MNDA, MPDU1, MPG, MPI, MPO, MPP7, MPV17, MPZL2, MRC1, MRC2, MRPL1, MRPL10, MRPL11, MRPL13, MRPL15, MRPL16, MRPL17, MRPL18, MRPL19, MRPL21, MRPL22, MRPL23, MRPL27, MRPL28, MRPL30, MRPL37, MRPL39, MRPL4, MRPL40, MRPL44, MRPL45, MRPL48, MRPL49, MRPL50, MRPL55, MRPL58, MRPL9, MRPS10, MRPS18A, MRPS2, MRPS26, MRPS34, MRPS9, MRRF, MSI2, MT-ATP6, MT-ATP8, MT-CO2, MT-ND4, MTCH2, MTHFD1L, MTMR1, MTPN, MTX1, MUC1, MX2, MYEF2, MYH10, MYH9, MYL12A, MYL6, MYO18A, MYO1D, MYO1G, MYOF, NAE1, NAPRT, NAT14, NBAS, NCAM1, NCCRP1, NCK2, NCLN, NDRG1, NDRG2, NDRG3, NDUFA5, NDUFA7, NDUFB10, NDUFB3, NDUFB5, NDUFB7, NDUFB9, NDUFS2, NDUFS3, NDUFS6, NDUFS7, NDUFS8, NEBL, NECTIN2, NEFL, NEGR1, NEK9, NENF, NFASC, NFIC, NFKB1, NHERF1, NHERF2, NIBAN2, NIF3L1, NIPAL2, NIPSNAP3A, NIT2, NLRX1, NMI, NNT, NOLC1, NOMO1, NSDHL, NSFL1C, NT5C2, NT5DC2, NUCLEOLIN, NUDT16, NUDT16L1, NUDT19, NUDT4, NUP210, OCIAD1, OCIAD2, OGDH, OPA3, ORC4, OSBPL3, OSBPL8, OSGEP, OXCT1, P3H1, P4HB, PABPN1, PADI2, PAFAH1B1, PAFAH1B3, PAICS, PALM, PAM, PANX1, PARK7, PARL, PARP1, PARP4, PC, PCBD1, PCCA, PCCB, PCID2, PCMT1, PCYOX1L, PDAP1, PDE12, PDE6D, PDHA1, PDHB, PDK2, PDK3, PDLIM1, PDPR, PEBP1, PECAM1, PELO, PFDN1, PFKM, PFN2, PGLYRP1, PHB1, PHB2, PHGDH, PI4K2A, PI4KA, PIEZO1, PIGK, PIGT, PIR, PITHD1, PITRM1, PKP3, PLA2G4A, PLBD1, PLD1, PLD3, PLGRKT, PLIN3, PLP2, PLPBP, PLPP1, PLXDC2, PLXNA1, PMPCB, PNPLA8, POGLUT3, POLDIP3, POLR2A, POLR2B, POLR2C, POLR2E, POMGNT2, POR, POSTN, PPA2, PPFIBP2, PPIF, PPIL3, PPL, PPM1A, PPP1CC, PPP1R12A, PPP1R13L, PPP2CB, PPT1, PRAF2, PRDX2, PRDX3, PRDX5, PRDX6, PRG2, PRKACB, PRKAR2B, PRKCA, PRKCD, PRKRA, PRMT5, PRNP, PROM2, PRPF31, PRPS1, PRRC1, PRTN3, PTBP2, PTCD3, PTDSS1, PTGES3, PTGR1, PTPMT1, PTPRA, PTPRC, PTPRN, PTPRZ1, PTRH1, PTRH2, PURA, PXDN, PYCR3, PYGB, PYROXD2, RAB18, RAB27B, RAB35, RAB38, RAB6B, RAB9A, RAD50, RAE1, RANBP1, RAP2B, RAP2C, RBBP4, RBM25, RBP1, RBP4, RBX1, RDH10, REEP3, REEP5, RETREG3, RETSAT, RGS19, RHOB, RHOT2, RNASE3, RNF213, RP2, RPA1, RPA2, RPL21, RPL38, RPL39, RPS26, RPS27A, RPS6KA1, RPTOR, RTN1, RTN4, RTRAF, S100A10, S100A11, S100A13, S100A14, S100A16, S100A2, S100A8, S100A9, SACK1B, SACK1H, SAE1, SAR1B, SART3, SBSPON, SCAMP3, SCD5, SCG2, SCOC, SCRIB, SCRN1, SCUBE3, SCYL2, SDC1, SDF2, SDHA, SDHB, SDR16C5, SEC23A, SEC23IP, SEC24A, SEC24C, SEC61A1, SEC61G, SELENBP1, SELENOP, SEPTIN4, SEPTIN5, SERPINB1, SERPINB3, SERPINB5, SERPINC1, SERPINF2, SFN, SFXN1, SFXN3, SGSH, SH3BGRL, SH3BGRL2, SH3BGRL3, SHMT2, SIDT2, SIGLEC1, SIPA1L1, SKP1, SLC12A2, SLC12A4, SLC13A5, SLC16A1, SLC1A5, SLC23A2, SLC25A10, SLC25A13, SLC25A20, SLC25A24, SLC25A40, SLC25A5, SLC25A6, SLC26A2, SLC27A3, SLC27A4, SLC27A6, SLC2A9, SLC35A4, SLC39A11, SLC41A3, SLC5A3, SLC61A1, SLC75A1, SLC9A1, SLC9A3, SLMAP, SMARCA4, SMDT1, SNAP25, SNRPF, SNTB1, SNTB2, SNX8, SOD1, SPATA20, SPG7, SPINT1, SPON1, SPR, SPRR3, SPTBN2, SPTLC2, SQOR, SQSTM1, SRI, SRP9, SSBP1, SSH3, SSR1, SSR3, SSR4, ST13, ST14, STAG2, STAM2, STAT3, STEAP3, STIM1, STK10, STK38L, STOM, STOML2, STON2, STRA6, STRAP, STX3, STX4, STX8, STXBP1, STXBP2, SUB1, SUCLG1, SUCLG2, SUMF2, SURF1, SURF4, SVIL, SYK, SYN1, SYNE1, SYNGR3, SYP, SYT1, SYTL1, TACC2, TACSTD2, TAP1, TAP2, TAPBP, TARDBP, TAX1BP3, TBC1D10A, TBC1D17, TCEAL3, TCIRG1, TDP2, TECR, TENM4, TEP1, TES, TEX264, TFG, TFRC, TGM1, THBS1, THBS4, THOC5, THOC6, THY1, THYN1, TIMM13, TIMM23, TIMM44, TIMM50, TIMM8A, TIMMDC1, TKT, TLN2, TM7SF2, TMC4, TMCO1, TMED1, TMED10, TMED2, TMED3, TMED5, TMED9, TMEM11, TMEM120A, TMEM160, TMEM165, TMEM168, TMEM259, TMEM35A, TMEM63B, TMEM65, TMEM67, TMEM87A, TMEM87B, TMLHE, TMOD2, TMPRSS11D, TMPRSS11E, TMSB10, TMSB4X, TMT1A, TMTC3, TMX1, TMX3, TNFAIP2, TNPO2, TNS1, TOMM22, TOMM40, TOMM40L, TOMM6, TOMM7, TOR4A, TPBG, TPM1, TPM2, TPPP3, TRABD, TRIM22, TRIOBP, TRMT10C, TSFM, TSLIG3B, TSPAN1, TSPAN14, TSPAN15, TTN, TUBA1A, TUBA1C, TUBA4A, TUBB2B, TUBB3, TUBB4B, TUBB8, TUBGCP3, TUFM, TXNRD1, TXNRD2, TYMP, UBA1, UBA2, UBAP2L, UBE2I, UBE4A, UBL5, UBR1, UBXN6, UCHL1, UGDH, UGGT1, UGT2B4, UPF2, UQCC1, UQCRB, UQCRC1, UQCRC2, UQCRFS1, UQCRH, UQCRQ, USP29, USP5, UTRN, VAMP8, VANGL1, VASP, VAT1, VDAC1, VDAC2, VDAC3, VGF, VNN2, VPS36, VPS37B, VSIG4, VTN, VWA5A, VWA8, WBP11, WDR5, WDR77, WDR82, WIPI2, WNK1, YIPF3, ZDHHC5, ZFR, ZNF512, ZYX
Column: 41598_2021_483_MOESM8_ESM.xlsx-Supplementary_Table_S3-Unnamed_5
Caption: samples and 733 were upregulated in the PCP samples (Fig, 2A,B, and Supplementary Table **S3**)  Supplementary Table S3

Genes (1192): A2ML1, AARS1, AASS, ABCB10, ABCB8, ABCC5, ACAA2, ACAD9, ACADS, ACADVL, ACO2, ACOT11, ACOX1, ACSF3, ACTN1, ACTN3, ACTR2, ADAM10, ADAM28, ADAM9, ADAR, ADCK5, ADCY7, ADD3, AFG1L, AFG3L2, AGA, AGO1, AGPAT5, AGTRAP, AHCYL2, AHNAK2, AIFM1, AK2, AK3, AKR1B10, ALDH4A1, ALDH5A1, ALOX15B, ALYREF, ANAPC7, ANXA1, ANXA2, ANXA6, AP1B1, AP1M2, AP2S1, APBB1, APOOL, APPL2, ARHGAP17, ARHGAP45, ARHGEF12, ARHGEF17, ARID1B, ARL3, ARL6, ARL6IP5, ARL8B, ARMC10, ARMCX1, ARMCX6, ARPC1B, ARPC2, ARPC3, ARPC4, ARPC5L, ARSD, ASS1, ATAD1, ATAD3A, ATP11B, ATP11C, ATP1B1, ATP2B2, ATP5F1B, ATP5F1C, ATP5F1D, ATP5ME, ATP5MG, ATP5MJ, ATP5MK, ATP5PB, ATP5PD, ATP5PF, ATP5PO, B4GALNT2, BAG1, BAIAP2, BAIAP2L1, BAK1, BASP1, BBOX1, BCAM, BCL2L1, BCL2L11, BCLAF1, BCS1L, BICD2, BKGD, BOD1L1, BPI, BPTF, BRD3, BRMS1L, BSG, BTF3L4, BUB3, BUD23, BUD31, C1QBP, C1RL, C1orf116, C5orf15, C6orf47, CA1, CACNA2D2, CACYBP, CADM1, CALD1, CALML3, CAMK2G, CARHSP1, CASK, CASP4, CAVIN2, CBR3, CBX1, CBX5, CCAR1, CCAR2, CCDC175, CCDC50, CCDC86, CCN2, CCNY, CCS, CD109, CD177, CD209, CD274, CD46, CD58, CDC40, CDC42, CDCP1, CDK11B, CEACAM1, CELF2, CENPV, CERS3, CETN2, CFDP1, CHAMP1, CHCHD10, CHD4, CHLSN, CHP1, CIAO1, CIB1, CIRBP, CLASP2, CLCA2, CLCA4, CLCC1, CLDN1, CLDND1, CLEC2B, CLEC5A, CLMN, CLPP, CLPX, CLTB, CLTC, CLU, CLYBL, CMAS, CMSS1, CNN1, CNNM4, CNOT12, COA1, COA3, COA7, COL23A1, COL7A1, COMTD1, COPS4, COQ7, CORO2A, COX15, COX4I1, COX5A, COX6A1, COX6B1, COX7A1, COX7A2, COX7A2L, COX7B, COXFA4, CPNE8, CPOX, CPT2, CRAT, CREB1, CRIP1, CROCC, CRYBG1, CS, CSRP2, CSTA, CSTB, CSTF1, CSTF3, CTCF, CTNNA1, CTSC, CTTN, CYB5A, CYB5B, CYB5R1, CYC1, CYCS, CYFIP2, CYP4F12, CYP51A1, DAG1, DALRD3, DARS2, DBNL, DBR1, DCUN1D3, DDAH1, DDX1, DDX24, DECR1, DEK, DHCR24, DHRS1, DHRS4, DHRS7B, DHX15, DHX37, DHX9, DIABLO, DIAPH2, DIDO1, DLG1, DLST, DNAJA3, DNAJC11, DNAJC30, DOCK5, DOCK9, DOLPP1, DPCD, DPP7, DPY19L3, DPYD, DPYSL5, DSE, DST, DTNA, DTYMK, DYNC1H1, DYNC1LI2, DYNLT1, ECH1, ECHDC1, ECHS1, ECI1, ECM1, EDARADD, EDF1, EFHD2, EFTUD2, EIF1AY, ELAVL1, EMD, EMILIN1, ENO2, ENTPD2, EOGT, EPB41L3, EPCAM, EPDR1, EPHA2, EPHB3, EPM2AIP1, EPN1, EPS15, EPS8L1, EPS8L2, ERBB2, ERH, ERLIN1, ERMP1, ERO1A, ETFA, ETFB, ETFDH, ETHE1, EVPL, EWSR1, EXOC6, F11R, FABP5, FAHD1, FAM120B, FAM120C, FAM20C, FARP2, FARSA, FAS, FASTKD4, FBL, FBLL1, FBN2, FBXL8, FCGR3B, FDCSP, FDXR, FH, FLAD1, FLOT2, FMOD, FMR1, FN3KRP, FNDC3B, FRMD6, FRZB, FUBP1, FUS, FUT8, FXYD3, FXYD6, FYTTD1, GADD45GIP1, GALNT2, GALNT3, GALNT5, GALNT6, GALNT7, GAS7, GATAD2B, GATB, GATM, GBP6, GCLC, GCLM, GEMIN5, GET4, GFAP, GFER, GFM2, GFOD2, GGCX, GGT1, GGT7, GHITM, GID8, GIPC1, GLRX3, GLUD1, GLUL, GLYR1, GNAS, GNG12, GNG4, GNL2, GOLGA7, GOLM1, GPD2, GPR108, GPRC5C, GPS1, GPX1, GRHPR, GRPEL1, GSR, GSTK1, GSTM2, GSTZ1, GTF2A2, GTPBP3, GUF1, H1-0, H1-10, H1-4, H2AC18, H2AX, H2AZ1, H2BC18, H2BC26, H3-3A, H3-3B, H3-7, H3C1, H4C1, HADHA, HADHB, HCFC1, HDAC1, HDAC2, HDHD2, HERC2, HIBCH, HID1, HK1, HLA-A, HLA-B, HLA-DQB1, HLA-DRB1, HMGB1, HMGCL, HNMT, HNRNPA0, HNRNPA3, HNRNPD, HNRNPDL, HNRNPK, HNRNPM, HNRNPR, HNRNPU, HOMER3, HP1BP3, HPCAL1, HPCAL4, HPS6, HSCB, HSD17B10, HSDL2, HSPE1, HSPH1, HTATIP2, HTRA1, HTRA2, HYCC1, IARS2, IDE, IDH2, IDH3A, IDH3B, IER3IP1, IFI27L2, IFI35, IGFBP6, IGSF3, IL1RAP, IL1RN, ILF2, ILF3, ILK, INIP, INTS5, INTS9, IPO8, IQGAP1, IQGAP3, ISOC1, ISOC2, ISYNA1, ITGA6, ITGB6, ITIH3, ITSN2, IVD, IVNS1ABP, KAT8, KCNJ15, KCNMA1, KDM1A, KDM5A, KGD4, KHSRP, KIAA0040, KIAA0319L, KIAA1191, KIF1C, KIF2A, KIF7, KPNA1, KRIT1, KRT13, KRT77, KRTAP19-6, LAD1, LAMP2, LANCL2, LARP1, LARP7, LDAF1, LDHA, LETM1, LGALS7, LIG3, LIMK2, LMF1, LMNB2, LNPEP, LOC102724023, LRRC1, LRRC47, LRRC8A, LRRC8C, LRRC8D, LRRC8E, LRRK2, LSAMP, LSM7, LSM8, LTAP1, LYPD3, LYPLA1, LYPLAL1, LYZ, MAGI1, MAIP1, MALT1, MAMDC2, MAOA, MAP1A, MAP1B, MAP2, MAP2K3, MAP2K7, MAP3K4, MAP3K6, MAP4K3, MARCHF5, MATR3, MAZ, MBD1, MBNL2, MBOAT2, MBOAT7, MCC, MCU, MDC1, MDH2, ME1, MEAK7, MECP2, MECR, MED17, MED8, MEN1, METTL9, MFF, MGMT, MGST2, MICALL1, MICOS13, MICU1, MICU2, MIMS1, MINK1, MLYCD, MMAA, MME, MMP19, MPDU1, MPHOSPH8, MPP7, MPV17, MPZL2, MRC2, MRE11, MRPL1, MRPL10, MRPL11, MRPL12, MRPL13, MRPL15, MRPL16, MRPL17, MRPL18, MRPL19, MRPL2, MRPL21, MRPL24, MRPL27, MRPL28, MRPL30, MRPL32, MRPL34, MRPL37, MRPL38, MRPL39, MRPL4, MRPL40, MRPL41, MRPL42, MRPL43, MRPL44, MRPL45, MRPL46, MRPL48, MRPL49, MRPL50, MRPL55, MRPL58, MRPL9, MRPS10, MRPS11, MRPS18A, MRPS21, MRPS22, MRPS34, MRPS35, MRPS5, MRPS7, MRPS9, MRRF, MSH2, MSI2, MT-ATP6, MT-CO1, MT-CO2, MT-CO3, MTA1, MTCH2, MTFP1, MTHFS, MTIF2, MTNAP1, MTRES1, MTX1, MTX2, MVK, MYEF2, MYG1, MYH10, MYH14, MYO10, MYO19, MYO5C, MYO6, MYOF, MYORG, NABP2, NADK2, NAPRT, NAT1, NAV1, NCAM1, NCDN, NCK1, NDRG3, NDUFA10, NDUFA5, NDUFA8, NDUFAF6, NDUFB1, NDUFB10, NDUFB4, NDUFB5, NDUFC1, NDUFC2, NDUFS8, NECTIN4, NEK9, NF2, NFIA, NFIC, NFKB1, NFYB, NFYC, NHERF1, NHP2, NIBAN2, NINJ1, NIPAL2, NIPSNAP3A, NME1-NME2, NMI, NNMT, NNT, NOLC1, NOP56, NOTCH3, NOVA1, NPC2, NPEPL1, NPM1, NPTN, NSFL1C, NSUN4, NT5DC2, NUCLEOLIN, NUDT19, NUDT21, NUP210, OAS2, OCIAD1, OCIAD2, OGDH, OMA1, OPHN1, ORC4, ORM1, ORMDL3, OSBPL3, OSTF1, OTUD4, OXA1L, OXNAD1, P2RX4, P4HA1, P4HB, PADI4, PALM, PAPLN, PAPOLA, PAPPA, PARP1, PARP4, PC, PCCA, PCCB, PCIF1, PCK2, PCYOX1, PCYOX1L, PCYT2, PDGFRA, PDHA1, PDHB, PDIA5, PDK2, PDLIM2, PDS5B, PDZD8, PEDS1, PFN2, PGAP1, PHB1, PHB2, PHF5A, PIEZO1, PIGG, PIR, PITHD1, PITRM1, PKM, PKN1, PKP3, PLA2G4A, PLA2G6, PLBD1, PLBD2, PLCB3, PLCD3, PLCH2, PLD1, PLEC, PLGRKT, PLIN3, PLP2, PLPP1, PLRG1, PLS1, PLXNA2, PMPCA, PMPCB, PNPT1, POGLUT3, POLR2A, POP7, PORCN, POSTN, PPA2, PPFIBP2, PPHLN1, PPIF, PPIH, PPIL3, PPL, PPP1CA, PPP1R13L, PPP3CC, PPP4R1, PPT1, PRDX5, PRKACB, PRKAR1A, PRKCA, PRKCD, PRKDC, PRMT3, PROM2, PRPF18, PRPF19, PRPF8, PRR12, PRRC1, PRSS8, PRXL2A, PSIP1, PSMD5, PSTPIP2, PTCD1, PTGES2, PTGR3, PTN, PTPMT1, PTPN13, PTPRA, PTPRE, PTPRG, PTTG1IP, PURA, PUS1, PYGB, QRSL1, RAB10, RAB11A, RAB18, RAB25, RAB27B, RAB28, RAB38, RAB8A, RABL3, RALA, RALGAPA2, RALY, RANBP9, RBBP4, RBBP5, RBBP7, RBCK1, RBM17, RBM22, RBM25, RBM3, RBM4B, RBMS2, RBMXL1, RCC1L, RDH10, REEP3, REEP5, REL, RETREG3, RETSAT, REXO2, RFC1, RFC2, RFC4, RFC5, RHBDF2, RHOB, RHOT2, RIDA, RIN2, RMDN1, RNASE2, RNF31, RNF5, ROR2, RP2, RPA1, RPA2, RPA3, RPL3, RPRD1B, RPS27A, RPS27L, RPS6KA5, RPS6KA6, RRP1B, RSU1, RTCB, RTN4, RTRAF, RUFY2, S100A10, S100A11, S100A13, S100A14, S100A16, S100A2, S100A8, S100A9, S100B, SACK1B, SACK1H, SAE1, SAP18, SARDH, SARM1, SARS2, SART1, SART3, SBF2, SCAI, SCAMP3, SCARA3, SCCPDH, SCD5, SCRIB, SCRN1, SDC1, SDR16C5, SEC23A, SEC24C, SELENBP1, SELENOH, SELENOP, SELENOS, SERPINB1, SERPINB3, SERPINB5, SERPINB8, SF3A1, SF3A2, SF3B3, SF3B4, SFN, SFPQ, SFT2D3, SFXN1, SFXN3, SGSH, SH3BGRL2, SH3BGRL3, SHMT2, SIDT2, SIGIRR, SIGLEC7, SIN3B, SIRT2, SKP1, SLC12A2, SLC12A4, SLC12A7, SLC14A1, SLC16A1, SLC1A5, SLC25A25, SLC25A3, SLC25A36, SLC25A40, SLC25A5, SLC26A2, SLC27A1, SLC2A9, SLC35A4, SLC35B2, SLC35F6, SLC49A4, SLC61A1, SLC6A14, SLC9A1, SLC9A3, SLC9A9, SLITRK4, SLMAP, SLTM, SMARCC2, SMARCD3, SMARCE1, SMC3, SMCHD1, SMDT1, SMYD5, SNAP47, SNCG, SNPH, SNRNP200, SNRNP40, SNRPB2, SNRPF, SNTB2, SNX7, SOD2, SON, SORBS2, SP3, SPART, SPECC1, SPG7, SPINT1, SPR, SPTAN1, SPTBN2, SRI, SRP14, SRP9, SRPRA, SRSF5, SSB, SSBP1, SSH3, ST13, ST14, STAM, STAMBP, STAT5B, STEAP3, STK39, STOML2, STON2, STRA6, STRAP, STX4, STX6, STXBP2, STXBP3, SUB1, SUCLG1, SUCLG2, SUGP2, SUGT1, SUMO2, SUPT5H, SUPV3L1, SURF1, SURF4, SV2A, SYNE3, SYT1, SYTL1, TACO1, TACSTD2, TAF6L, TANK, TARDBP, TAX1BP3, TBC1D10A, TBC1D17, TBC1D2, TBC1D8B, TCAF1, TCEA1, TCEAL2, TCEAL3, TCEAL4, TCIRG1, TDRD7, TES, TFIP11, TFRC, TGM1, THBS1, THRAP3, THYN1, TIMM13, TIMM17B, TIMM23, TIMM44, TIMM50, TIMM8A, TIMMDC1, TIMP2, TK2, TLN2, TMBIM1, TMBIM6, TMC4, TMC6, TMCC3, TMED3, TMED9, TMEM11, TMEM143, TMEM160, TMEM164, TMEM165, TMEM167A, TMEM179B, TMEM201, TMEM62, TMEM63B, TMEM65, TMEM70, TMEM87A, TMEM87B, TMOD2, TMPO, TMPRSS11D, TMPRSS11E, TMPRSS2, TMPRSS4, TMT1A, TNFAIP2, TNIP1, TNS1, TNS4, TOMM20, TOMM40, TOMM40L, TOMM5, TOMM6, TOP2B, TOR1A, TOR3A, TP53BP1, TPBG, TPD52, TPD52L1, TRABD, TRIM4, TRIM47, TRIR, TRPM4, TRPT1, TRRAP, TSFM, TSPAN1, TSPAN14, TSPAN15, TSPO, TTC17, TTC21B, TUBGCP2, TUFM, TWF1, TXN, TXNDC17, TXNRD1, TXNRD2, TYMP, UBE4A, UGDH, UQCC2, UQCC4, UQCR10, UQCR11, UQCRB, UQCRC1, UQCRC2, UQCRH, UQCRQ, URB2, USP39, USP4, USP6NL, USP7, USP8, VAMP3, VAMP8, VASP, VAT1, VAV2, VCAM1, VDAC1, VDAC2, VDAC3, VLDLR, VPS13C, VPS36, VPS37A, VPS37B, VPS8, VRK2, VRK3, VSNL1, VTA1, WDR19, WDR37, WDR82, WIZ, WNT3A, XRCC1, XRCC5, XRCC6, XRN2, YARS2, YME1L1, YTHDC2, YTHDF2, YY1, ZC2HC1A, ZC3H14, ZDHHC3, ZDHHC5, ZFP36L2, ZFR, ZFX, ZMYM3, ZMYM4, ZMYND11, ZNF22, ZNF260, ZNF512, ZNF638, ZNF709, ZNFX1, ZSCAN31, ZYX
Column: 41598_2021_483_MOESM11_ESM.xlsx-Supplementary_Table_S6-Unnamed_3
Caption: a permutation-based FDR < 0.1 and fold-change > 1.2 (Fig. 3A and Supplementary Table **S6**)  Supplementary Table S6

Paper: PMC8551227
